Gene lists read by software from the paper's tables and supplementary files (Rummagene). Names were converted to human gene symbols, whatever the organism studied; row order is not kept.

Genes (5): CLEC3B, FAT1, NCALD, SMTN, TPPP3
Column: ijms-25-01568.nxml-Table_1-BPS_vs_Control

Genes (6): FAT1, NCALD, NRXN2, PALM, SACK1A, TPPP3
Column: ijms-25-01568.nxml-Table_1-BPS_vs_DO

Paper: PMC10855300
